Paper: PMC11958665
Gene lists read by software from the paper's tables and supplementary files (Rummagene). Names were converted to human gene symbols, whatever the organism studied; row order is not kept.

Column: 41419_2025_7557_MOESM1_ESM.pdf-0-Unnamed_0
Genes (28): ATAD2, CCNE2, CDCA7, CENPU, DTL, FEN1, GINS2, GMNN, HELLS, MCM2, MCM4, MCM5, MCM6, MSH2, NASP, PCNA, POLD3, PRIM1, RAD51AP1, RFC2, RPA2, RRM1, SLBP, TYMS, UBR7, UHRF1, UNG, WDR76

Column: 41419_2025_7557_MOESM1_ESM.pdf-0-Unnamed_1
Genes (27): ANLN, AURKA, CBX5, CDC20, CDC25C, CDCA2, CDCA3, CDCA8, CENPA, CENPE, CKAP5, CTCF, DLGAP5, ECT2, G2E3, GAS2L3, HJURP, HMMR, JPT1, KIF23, KIF2C, LBR, NCAPD2, NEK2, PSRC1, RANGAP1, TTK

Column: 41419_2025_7557_MOESM1_ESM.pdf-1-Lipid_Associated_LA_score
Genes (19): ACP5, APOC1, APOE, C1QA, C1QB, C1QC, CTSL, F13A1, FOLR2, GPNMB, LIPA, MAF, MMP9, MRC1, NR1H3, NUPR1, PLA2G7, RNASE1, TREM2

Column: 41419_2025_7557_MOESM1_ESM.pdf-1-Angiogenesis_Angio_score
Genes (20): BACH1, CCL2, CCL20, CCL4, CD163, CD300E, CD44, CD55, CLEC5A, CSF1R, CXCL8, EREG, FLT1, FN1, HES1, IL1B, IL1RN, OLR1, THBS1, VEGFA

Column: 41419_2025_7557_MOESM1_ESM.pdf-1-Inflammatory_Inflam_score
Genes (21): CCL2, CCL20, CCL3, CCL3L1, CCL4, CCL4L2, CCL5, CXCL1, CXCL12, CXCL16, CXCL2, CXCL3, CXCL8, G0S2, IL18, IL1B, IL1RN, IL32, IL6, INHBA, PMAIP1

Column: 41419_2025_7557_MOESM1_ESM.pdf-2-P1_Cluster_identity
Genes (34): AHNAK2, ANGPTL4, ARHGDIB, BNIP3L, CA12, CAV1, CAV2, CDKN2B, CH25H, COXFA4L2, EGLN3, ENO2, FAM13A, FRY, GCLC, HILPDA, IGFBP3, KDR, KISS1R, LTBP1, MACC1, NDRG1, NXPH4, P4HA1, PFKP, PLIN2, PNCK, QSOX1, S100A10, S100A4, SLC2A1, SLC6A8, SPAG4, VEGFA

Column: 41419_2025_7557_MOESM1_ESM.pdf-2-P2_Cluster_identity
Genes (34): AHNAK2, ALDH3B1, ALPP, B4GALT5, CLIC3, DHRS3, EMP1, ERP27, FXYD5, GPRC5A, GRAMD1C, HLA-DRB1, ITIH5, KDM7A, LDLRAD1, MALL, MLPH, MMEL1, MMP7, MUC20, NRP2, PPP1R3B, PRUNE2, RAB25, RNF223, SCGB2A1, TGFA, TGM2, TLR5, TMEM150A, TNFRSF14, TPBG, ZBED2, ZNF750
